Source: Rummagene, which extracts columns of genes from supplementary tables. Genes are given as human symbols even where the study used another organism, and not in the table's order.

Genes (9): CFL1, DBI, EXT1, HLA-DRB5, JUNB, MRPL48, MYC, RABIF, RNF114
Column: v1.xml-TABLE_3-Official_Symbol

Genes (7): HLA-DRB4, HOXA10, PCDHA2, PTPN20, TBX1, TFPI2, USP9Y
Column: v1.xml-TABLE_4-Official_Symbol

Paper: PMC5986621
